Paper: PMC10206066 (part 1 of 2)
Gene lists read by software from the paper's tables and supplementary files (Rummagene). Names were converted to human gene symbols, whatever the organism studied; row order is not kept.

Column: 41540_2023_275_MOESM3_ESM.xlsx-DEGs-GSE18732
Caption: pancreatic secretion, and MAPK signaling, all of which are well-known to be associated with T2D9,**1**  Dataset 1
Genes (9): MYH8, PDK4, CTXN3, UPP1, DCLK1, MYH1, ARHGAP36, SH2D1B, UNC13C

Column: 41540_2023_275_MOESM3_ESM.xlsx-DEGs-GSE13760
Caption: pancreatic secretion, and MAPK signaling, all of which are well-known to be associated with T2D9,**1**  Dataset 1
Genes (16): CFD, PECAM1, RNASE1, VWF, CRISPLD2, FAM107A, ITM2A, CDH5, FBLN1, FLRT2, FBLN2, F3, BTN3A2, IGF2, C3, UPP1

Column: 41540_2023_275_MOESM3_ESM.xlsx-DEGs-Unnamed_3
Caption: pancreatic secretion, and MAPK signaling, all of which are well-known to be associated with T2D9,**1**  Dataset 1
Genes (7): POSTN, ITIH4, GAP43, NRN1, TRIM36, TNFAIP6, EFHC2

Column: 41540_2023_275_MOESM3_ESM.xlsx-DEGs-GSE20966
Caption: pancreatic secretion, and MAPK signaling, all of which are well-known to be associated with T2D9,**1**  Dataset 1
Genes (207): ACTR2, ZNF610, TRNT1, FAM107A, ANKRD29, KCNG3, HACD4, NEDD9, DYRK2, SRP72, PTCH1, ZDHHC15, AKAP11, HNRNPA0, TIPIN, CCN1, EDN3, NXPE3, TTC39C, TINCR, MYCN, PPM1E, HSPB3, PRR15L, APOLD1, UPP1, SCAI, ATP2A2, AZIN1, HMBOX1, PDGFRA, OSTC, COQ3, CDC42, ANKRD50, PIAS2, OTULINL, SYNM, SEMA5A, UBE3A, CYP2J2, NLN, ATP2B3, SNRPN, BAG3, MAP2K6, ARL17B, CACNA1D, NME7, MCOLN3, ACADSB, PTPRB, TRIM9, TLE1, CLGN, GLIS3, EARS2, RHOBTB3, EPDR1, IAPP, TUBB2B, SSR3, WIPI1, PALM2AKAP2, HMGCR, GPR158, TBC1D12, KLHL28, TMEM37, C3orf70, PGRMC1, MTFR1, TAB3, ERLIN1, MTRR, STX3, SETD6, DOCK10, ZMYND11, DCP2, SOSTDC1, GET1, TOMM20, FHL2, PFKFB2, SPTSSA, DCN, ATP7B, IGFBP3, CPSF6, SLC27A2, CPNE1, NR0B1, NUS1, TMEM38B, RASGRF1, UBXN8, FRZB, PTPN3, CENPC, ASAH2B, SPARC, SLC18A2, ARG2, RASGRP1, ARHGEF26, C11orf58, USP53, GALNT14, PPP2CB, JAZF1, RYBP, SHANK3, SESTD1, SLC37A4, USP25, NEXMIF, C1orf116, TPD52, SLCO5A1, TOX3, PGM2, PLCXD2, TMEM17, CSDE1, PSMC2, ENAM, CTNNA2, PGM3, PPP1R1A, PICALM, RNF125, HADH, RCAN2, EML5, NCKAP5, PYROXD1, PLA1A, HS6ST2, CLTRN, INIP, ZNF189, ARHGEF9, FZD4, RGCC, RNF180, NEBL, KCNS3, STX12, TAGLN3, PCDH20, TSC22D3, ASB9, CHL1, RALGAPA1, LPGAT1, HLF, APPL2, SLC2A2, IARS1, HHATL, EEF1AKMT2, SOCS6, TFCP2L1, LMBRD1, GRAMD2B, TIMM10, CCN2, MBNL3, UBL3, ODC1, NANP, RLIG1, HOPX, SRD5A1, ZNF697, DPY19L3, ZUP1, DNAJB9, LY75, DCAF13, DENND4C, SMAD9, ESM1, PLGLB2, PAQR8, SNX7, SLC5A1, PIGA, HMGN5, WASF3, PASK, PSD3, ANKRD6, EAF2, EPB41L5, ERICH5, EFHD1, ERRFI1, MAML3, DNAJC27, PDZK1, RNF6, POLR1B, SCD, NUDT11, CHODL

Column: 41540_2023_275_MOESM3_ESM.xlsx-DEGs-Unnamed_5
Caption: pancreatic secretion, and MAPK signaling, all of which are well-known to be associated with T2D9,**1**  Dataset 1
Genes (241): AMBP, REG1B, SPP1, BCAT1, AQP12A, SIRPA, CELA2B, SYT1, CBFA2T2, GADD45B, ACKR3, SV2B, SOX9, COCH, CEBPD, NEFL, WDFY3, LGALS3, ALDH1A3, TPST2, CCDC69, SIX3, PDE4D, F12, ZSCAN29, CCDC34, NACAD, TSPAN5, PDE4B, TYMS, KIAA0040, JCAD, MSN, ASIC2, FOXC1, ETV1, CPB1, CXCL1, MDFIC, CPB2, NNMT, CCDC125, BACE2, H2BC5, AQP1, MECOM, AKR7A3, SCNN1A, ITIH4, ZBTB20, FXYD3, GSTP1, NPY, REG1A, FUT9, AADAC, SERPINI2, HLA-C, C3, PRSS1, MT2A, NXPH3, ADRB1, PCOLCE2, HPSE, SPHKAP, NKAPL, IGFBP5, SLC7A11, GAD1, FGG, FAM110C, CNN3, ELF3, DCLK1, ZNRF1, RLIM, PRSS3, PRIM2, BTG2, CLDN10, CDCA7L, NUSAP1, KCNK5, GMNN, DTX1, SAMSN1, CDH19, VGF, HECTD1, FHOD3, CELA3B, TST, SVIL, SYTL2, MACF1, PSAT1, EFHD2, CPA1, PLXNA1, OPCML, MLIP, MT1G, TNFRSF10C, FGL1, SNX5, DGKB, KLK1, CPA2, SMOC1, SERPINA3, NR2F2, SLC30A2, CTRB2, IL22RA1, SPINK1, KCTD12, DKK3, TIMM44, CEACAM6, FRAS1, TACSTD2, ANPEP, CADM2, CH25H, SLC7A7, PTK2, SOD2, GABRG2, FGA, ANGPTL4, PNLIPRP1, PCDH9, MT1E, CXCL8, SGCA, COL1A2, CCL3, EPN3, PCDH10, GIPC2, H2AC18, CADM4, ATXN1, PEG10, GLI3, SATB1, CD44, NHLH2, PTTG1, CD8B, ALB, PROM1, SERPING1, TNFRSF10B, PDLIM4, AMY1A, PCK1, CUZD1, REEP1, TRAF3, CELA2A, AZGP1, REG3A, GP2, FHIT, MT1X, GLB1L3, AQP8, SLC66A3, TSHR, FGB, NEFM, COA1, SEMA6A, AKR1C3, KCNQ1, CTRC, C2, FIGN, CGNL1, GATM, PCDHB2, TPD52L1, GBP3, LOXL4, SORBS2, REG3G, CFTR, GABBR1, GON4L, IMPA2, CEL, MTRFR, CLPS, CCL2, CKS2, APOBEC2, RARRES1, CTRB1, HLA-DPB1, HLA-DQB1, TMPRSS2, SLC1A4, CA12, PLA2G1B, ANXA4, ATP2B2, USP1, GPR6, PRR29, NIBAN1, C2CD4B, TEX11, HSPB8, THBD, ANXA9, SERPINA5, KANK4, MT1M, MAP3K5, SERPINA1, ERP27, DPYSL3, LHFPL2, PDZRN4, KCNH8, SULF1, MOV10, SERPINA4, INHBE, SLC4A4, TMEM45B, SLC24A3, PDGFC, C6, CCAR1, FLRT2, GPRC5B, LGALS4, CTRL

Column: 41540_2023_275_MOESM3_ESM.xlsx-DEGs-GSE23343
Caption: pancreatic secretion, and MAPK signaling, all of which are well-known to be associated with T2D9,**1**  Dataset 1
Genes (133): COL5A2, VCAM1, PLAC8, GCA, ME1, ZBTB41, TNFAIP8, HTR2B, CPEB4, MLLT11, MARCO, SPP1, NIPSNAP3A, CARD16, JCHAIN, RAB33B, ACVR1, NRIP1, EXOC8, CCL19, P2RY13, ACAT2, FCAMR, SELE, PEG10, KLRB1, ABRACL, FGL2, CHUK, RRM2B, CDKN1B, HMGCS1, F8, CAV1, ZNF217, TVP23B, SELL, FBXO8, SUDS3, ZWINT, CMSS1, FCGR3B, CSTA, GIMAP7, PDIA3, ZMAT3, OSBPL11, ANP32E, NTAN1, HSPE1-MOB4, LIPA, SH3BP5, UPP1, CRIPTO, SLC9A6, JAZF1, ACOT1, APPL1, LY96, SALL1, FUNDC1, SLC25A43, CETN2, KLF10, NUDT4, KCNS3, ECRG4, FHL2, NTN4, STAM, LUM, DPY30, RABGGTB, ADK, HLA-DQA1, SNX10, CXCL6, FCGR2B, IER5, TMEM170B, SYBU, CETN3, FMO2, ARRDC4, GMFB, ANXA5, F2RL1, BNIP3L, ACE2, TCIM, FKBP1B, HAT1, TRIM22, GZMA, MOB1B, ZFPM2, GIMAP6, AMIGO2, KCTD12, LYSMD3, CBLN3, TM4SF18, CPVL, EVI2B, NSDHL, CXCL9, IL13RA2, MRPS28, RND3, ARRDC3, CYP51A1, HMGCR, LGALS4, TMEM69, S100A8, GPAM, CNRIP1, ZYG11B, SLC25A33, KDM4C, UBE2Q2, SQLE, MEIS2, RGS2, PLK2, MS4A4A, STARD4, CTSS, THRSP, DPYSL2, MRC1, HNRNPH2, IL33

Column: 41540_2023_275_MOESM3_ESM.xlsx-DEGs-Unnamed_7
Caption: pancreatic secretion, and MAPK signaling, all of which are well-known to be associated with T2D9,**1**  Dataset 1
Genes (23): LEPR, TRIM28, CNNM3, ASPSCR1, PEX6, DGCR6, EFHD1, CDHR5, ZBTB48, IL20RB, IGFALS, MYOM1, SLC67A1, SDS, CPSF1, OPLAH, HGFAC, INO80E, COL18A1, LGI1, GCGR, CHKB, DNM1

Column: 41540_2023_275_MOESM3_ESM.xlsx-DEGs-GSE25724
Caption: pancreatic secretion, and MAPK signaling, all of which are well-known to be associated with T2D9,**1**  Dataset 1
Genes (738): AKAP13, SCRIB, PRSS53, GFAP, ALPP, CXCL10, APOC2, SLC4A1, FGF17, MKS1, RHOD, RPL3L, CDH15, APBA2, APLNR, GTF2H3, NDOR1, WFDC1, SLURP1, HIPK2, SLC38A3, MUC3B, PIP5K1C, CHST5, SCAND1, CSTA, MLC1, CDK10, YY2, GRIN1, FRMD4A, FCGBP, BTNL8, ATP8B1, GPR4, RGR, ZNF160, SKIC2, RPEL1, ASAP3, AMH, TJP3, MYL1, BCL3, TSPY1, HSF4, SH3BP1, ARHGAP15, ZC3H7B, PGF, TNFAIP2, RAD54L, KLRC4-KLRK1, PLEKHG3, BTBD18, SSBP3, GFRA2, USP5, PHLDB1, FOXP3, GNA15, CCDC15, LRP1, KLHL28, SERPINB10, EXD3, F5, PNPLA2, SSTR3, TNNI2, LILRA4, ZMIZ2, IRF5, SHC2, EDC4, RECQL4, KHSRP, MZT2B, PARP12, ZAP70, DUX3, ONECUT2, TEX13B, ITGB7, S100A1, GAS6, BTNL3, CCL19, APBB3, TERT, PLOD1, SCUBE3, CHD3, TNFRSF14, CSDC2, SLC67A1, CYP2A7, POU5F1, UPP1, DRC11, XPNPEP2, MUSK, PNPLA6, PBX2, BEST1, SSTR4, CEND1, SEMA7A, ANO2, FHL3, FZD8, GATA1, ABCD1, ZNF721, TP73, ERC1, FURIN, CHRM5, TTC38, KCNJ9, MT1G, KDM6B, LENEP, OPLAH, ARPIN, SCGB1A1, ID2, AMOTL2, CEMP1, MARCKSL1, ARMC6, HYAL4, MYH13, TRIM62, CSNK1E, HDAC7, DNASE2, AIM2, CD6, FUT6, BTK, EFEMP2, LY6E, AMBN, GLI1, PZP, MAP3K11, LPA, KLK13, RTP4, TRA, CCL7, CACNG2, RAI1, DNASE1L3, S100A9, MAPKBP1, ZBTB7A, PTCRA, ADAP1, HOMER3, KHDRBS2, S1PR2, NEU3, KCNS1, TCN2, SAMD4B, UBE2C, PRR11, LY6D, HLX, MYOD1, CER1, NOX5, KIR2DL2, SEMA6C, PRLH, ATOH1, GPR157, HTR1B, PADI2, CTXND1, MICB, SNAPC4, C1orf159, INF2, PTPRT, LYL1, TGFB1I1, MAST4, TBKBP1, ITGB4, MISP, IQSEC2, CSAG2, CHRNB2, SEC14L4, SKAP1, SRRM2, ICAM4, AVP, EHD2, C6orf15, GAK, CYP3A5, CLCN1, CLDN6, PPP1R13L, IL36A, GALNT8, RIGI, MUC3A, LIME1, PTPRO, IL19, APOL2, MEGF6, AGRN, CRX, PCDHGA10, LSP1, GABRQ, IL18BP, TNNT1, ARPC4-TTLL3, NFKBIA, GJB4, FZD9, CLCNKA, SIGLEC5, MYH14, SPSB1, ABCC10, PLEKHB1, PTGER1, DDX51, RPS6KA4, BTN3A2, IL1RAPL2, LHPP, HSPB6, MPIG6B, C1R, LHX3, MICALL2, PPP1R2C, SOD3, PGLYRP1, ZNF358, CASZ1, LMBR1L, KCNJ10, PCNX2, HTR5A, TLE6, CACNG1, SLC6A20, LMTK1, PRSS22, ART1, HSF2BP, GIT1, CCL25, ZSWIM1, LMAN1L, LILRB3, CA7, PGGHG, BTN3A1, SULT2B1, LILRA3, GPR153, ERN2, SEBOX, KCNAB3, DOC2A, SULT1B1, EPB41L5, GAL3ST4, MAST1, CCNT1, CNN1, ARHGEF38, ANGPTL4, ADORA3, C22orf31, CST8, ADGRD2, GZMM, PLEKHA6, DDN, DNAI1, CCNB2, TMPRSS3, DKKL1, ZNF768, BHMT, CLDN11, GDF3, SLC22A8, APOL1, AMBP, DUX1, PDE1B, MAGEA10, SLC17A4, OR10H3, CD33, TMPRSS5, SLC10A1, DENND1C, CMKLR1, TYR, CTF1, DCHS2, ANAPC2, KCNN1, SPATA2L, IDO1, NR2F2, THBS2, CDA, FMO2, IHH, OCM2, CAMK2A, EXO1, DUSP21, STARD8, LTBP2, RIN1, PYGM, GTSE1, LYPD3, CD1A, NDE1, PTAFR, WNT10B, KCNH4, EPS8L1, POLR1B, PLEKHG6, SIM2, UNC93B1, OR10C1, HOXC8, CRISP3, ETV7, TLR5, MTCL2, FBXW12, MICAL1, C1QTNF1, BMP10, ACTN4, TROAP, XDH, STAT5A, KRT5, LPP, BST2, MYOG, DCSTAMP, MBD3, KDM5C, CREB3L1, MIER2, CX3CL1, SOX21, MZB1, NAT2, CA9, DOC2B, HAPLN2, TSC22D4, CGB1, CSRP3, CD8A, GGT1, SLC1A6, GUCA2A, FA2H, ITGA8, LTB, NGB, CROCC, C4A, H4C9, IBA57, LEP, CYP11B2, CRYBB3, SIRT2, HTR3B, DRD5, NOTCH1, HOXC11, PLEKHF1, SEMA4A, SECTM1, MT2A, CCL11, ABLIM3, AMPD1, PLA2G2D, IL25, NPFFR1, TMEM140, CPTP, STXBP2, CARD14, MAPK8IP3, ACTL8, TP53TG5, CYP2A6, BPIFA1, MAP3K19, TNIP1, DAB1, PRKCZ, MYO1C, PLA2G3, FGF16, CD74, TCIRG1, HNF1B, GPR52, SPIB, FRS3, SLC28A3, TGM2, ARFGAP1, IL7R, MUC6, ELAVL3, CNMD, ETV2, GTF3C4, FKBP10, SPDYE2, FANCC, RHCG, SLC66A1, SF3A2, TNFRSF1B, ETV4, VWA1, TSNAXIP1, CDC42EP2, CHRM2, DRD2, SLC12A7, GPR21, NTF3, TG, CNPY4, CRYGC, KIR2DL5A, CDKL2, CPN2, TRANK1, PRODH2, ITIH2, GPR12, APOL6, ZNRF4, MUC4, ALOX15B, ALX4, OPRD1, OR2C1, CDC45, WFDC2, SLC22A2, PCBP4, SLC26A1, CASQ2, CCL3, APOBEC3C, KPTN, GABBR1, COL7A1, IFITM1, IL3RA, HSPG2, TCF7, C2, H2AC7, HMX1, CHMP1A, APOC1, SCN2A, AIPL1, TNFRSF13B, OSGIN1, CCDC40, EPHB4, KCNH1, HMBOX1, LY86, CLIP2, GHRH, ADAM29, ACSF2, ADGRB1, RSPH6A, SEMA4C, RUSC2, SOX10, BCAM, APOL5, F12, DGKI, MYBPH, NECTIN2, NUDT7, KIR3DS1, OR10H1, CCDC9, FOLR1, CCR3, CLTCL1, MC1R, NTSR2, OASL, OR5I1, CLUH, CFH, CIC, LRRC20, IGF2BP2, POLM, PPT2, MFHAS1, PNOC, IRF7, HLA-DRB1, MNT, RHBG, SEMA3F, S100P, BBC3, RAB3IL1, TMEM59L, HOXB1, CCDC87, PADI3, CCL14, CD79B, GIPC1, MX2, CAMK1D, ZNF646, SASH3, FOXD2, SLPI, CHIT1, ADRA2B, SIX1, TAF1C, ADAM15, FLRT1, EGFL7, WDR62, CD3D, CCR8, ANKFY1, SLC28A1, ARVCF, GPSM3, NPPA, CXCR3, FZD2, TSSK1B, LILRB1, CPNE7, KCTD17, SLC19A3, GPRIN2, MRPL52, SEMA4G, BDKRB2, DAO, ARHGEF2, S1PR4, FOXO4, ZNF611, TMEM63A, DRICH1, ENTPD2, APOL3, SAP25, PRRC2A, CYP4F12, TOB2, DVL1, SLC13A4, CATSPERZ, ALPK1, MFNG, SH2B2, GZMH, PDCD1, CBR3, ASS1, POLR2J2, CCL5, DUOX1, NT5M, CXCL13, LTK, KRT2, NOSIP, PDE9A, MMP26, VASP, CARM1, FPR3, MICOS10-NBL1, ARHGEF1, NHLH1, EPX, MYOZ1, CFB, ALS2CL, DIP2A, MUC5B, PPAN, PLEKHA4, CTSE, KCNA1, GGA1, AVPR1B, COL16A1, NOC4L, TMEM209, PMEPA1, ZNF587, ODF1, GABRP, ATN1, A4GALT, TM4SF5, ALDH1A2, TFAP4, MAP3K3, NGFR, FCN3, CACNB4, CRLF2, SCN4A, GGTLC1, STUM, MINK1, HTR1A, CKAP2, PCDH1, TRAPPC14, RBM17, UBQLN4, TMEM212, ABCB9, GPR63, MUC5AC, RIMS1, NKAIN1, RDH16, SERPING1, XAB2, FXYD7, EPS8L3, SCNN1B, MYOM1, KLHDC4, KRT33B, GGTLC2, SNAPC2, DCC, ZNF696, CRNN, PDGFA, GPR162, ZNF574, SCAMP4, ASCL3, SYT13, KIFC1, ZNF444, B3GNT4, LGI2, SAMHD1, YBX2, RNF122, BAAT, HOXA3, TYMP, RAPGEF3, DSCAM, GABRE, MKNK2, KDM4B, LAIR2, MUC2, DGCR8, LRCH4, CYP2B6, CD248, CPLX3, MAGI1, ZNF408, DTX4, PODNL1, EVPL, KIAA1614, TAOK1, VPS53, ADIRF, HPCA, KIF1C, GBP2, HAUS2, PLCB3, TNFSF14, KRT75, MLPH, CCN5, PROZ, PNMA3, SNCAIP, FSTL3, HLA-DMB, HYAL1, CDK3, SH3TC2, EFNA2, PIP, CHPF, MRPL2

Column: 41540_2023_275_MOESM3_ESM.xlsx-DEGs-Unnamed_9
Caption: pancreatic secretion, and MAPK signaling, all of which are well-known to be associated with T2D9,**1**  Dataset 1
Genes (1831): CSGALNACT2, ACYP1, TCEAL1, TVP23B, MAN1A1, NAT1, PHTF2, INTS13, CRYZ, ZFAND1, CUL4A, ABHD10, ARGLU1, EIF2AK3, KRCC1, DPP8, OXSM, ADH5, SKP1, PHC1, SESN1, NCOA4, SLC25A32, SH3YL1, CACNA1D, SEPHS2, ENTPD3, TMX4, HIGD1A, YES1, GMFB, PIGC, FIS1, ANKHD1-EIF4EBP3, UFM1, BSCL2, RPLP0, NGRN, KIZ, MPV17, SQLE, FMC1-LUC7L2, COPS3, CAB39, STOML2, SLC33A1, ANKRD6, PAIP1, PSMD11, COG2, DSG2, TM2D3, RCBTB2, ARL3, PUS7, SLC39A7, CDK8, EFHC1, HNRNPK, RIN2, LETMD1, PPP2R1A, MDH1, KRT10, PAPOLA, ZDHHC13, SACS, ALDH18A1, NOL4, NARS2, PRELID3B, SRPRA, WASF3, ABCE1, GCG, FNDC3A, OSBPL9, GYG1, RLIG1, CCDC47, MRFAP1L1, CD99, NSMAF, RWDD1, RAP1GDS1, EEF1B2, RNF14, GLT8D1, ARID5B, SLC25A36, SETSIP, TDG, SLTM, COPS7A, RPL10A, WDR12, TDP2, ABCC8, HDDC2, PSMB7, PGAM1, UBE2G1, PDZD8, ACTR3, VDAC2, EBAG9, ACOT9, PPM1H, UFD1, XPO1, ADSL, GCH1, REXO2, PLAAT3, NKAPD1, MTREX, SNW1, NR0B1, ZNF415, BIRC2, TRMT61B, DNAJB9, GOLGA7, CCNB1IP1, ADGRG2, TMEM38B, NAP1L3, SPCS1, RPL26L1, IDI1, RPL7, IMPA1, GABARAPL2, ME2, C1QBP, HNRNPF, SMG8, KPNA3, SLC30A9, PRMT3, DPF2, DEF8, DESI2, KANSL2, SAP30BP, RPL19, SRSF10, TOR1B, XPOT, POLI, RSBN1, TMEM165, PAICS, BLCAP, HMGN2, ASF1A, PHB1, GREM1, MRPL19, REV3L, HNRNPC, FAF1, TMEM70, PIGB, P4HB, IMPDH2, GORASP2, PIGT, SUZ12, DIRAS3, AGAP1, BACH1, FNBP4, PDIA6, ETF1, PLP2, PEX13, ACADM, SLC26A2, MRPL3, CTBS, UPF3B, CNIH4, RTCB, HNRNPH2, COX7A2L, PDGFC, CYC1, CCNI, DHX40, VPS13C, GLO1, LRBA, PPP1R2, PPP1CA, KCNMB2, SORL1, RNF11, PPP3CB, GHITM, RPL30, HSPA8, CHMP5, TCEAL9, FANCF, RNF139, BEX1, SINHCAF, WBP11, CYB5R4, PRPS1, GTF2E2, RAB6C, SEC23B, ARID4B, DPM1, SS18L1, PSMB1, PRPF39, MED28, ESD, TFRC, PCBP1, ASCC3, ID3, HOPX, CHD1, MBD4, TOX, ELOVL1, MAP2K1, RAF1, MRC1, SCP2, SELENOT, RNF4, PRC1, ERGIC2, SRSF8, PLEKHF2, ROBO1, SUB1, ZNG1A, NUDT4, GSTA4, ADAM10, ITFG1, CNOT8, TMEM41B, CUL1, PSMD6, PDCL3, ASCC1, ITGB1BP1, PRPSAP2, MRPL34, PSMD8, KYAT3, DCK, ACAP2, NBPF10, HSPA13, RBBP7, APEX1, DHRS7B, PPA1, TBK1, GOLGA5, GNB1, TPRKB, TRAPPC13, WAC, ARPP19, CDKN2AIP, ACTR6, CCT2, RPS3, EMG1, SNX10, TRAM1, WLS, FAT1, PRNP, NEDD8, LEPROT, PIGA, MRPL23, CD9, AIDA, CMTM6, AADAC, SLC35A1, EXOC1, IMPACT, MTR, TMED1, C2CD5, CAPZA1, PPP1R1A, ZZZ3, CTSO, GRAMD2B, GAPDH, EIF2S2, ISOC1, UBE2V2, TRIM68, CPD, SLC2A2, SPTSSA, PSD3, RBBP4, STK26, AP5M1, DYNLT3, LRIG1, PEG3, SSR4, THOC7, DAD1, UTP11, SDCBP, GPN3, BCL2L13, ZBTB1, MRPL13, BTN2A1, BUB3, ID1, GPR37, CCNC, WSB2, TMEM9B, HCCS, DENND1B, TPD52, TXNDC9, SAXO6, RBM23, PAM, RBM7, HADHB, LRRC42, ORC3, SLC39A14, CLPX, CA2, MDH2, AGA, USP1, TBC1D9, NUP42, SKIC8, PRKAG1, VTCN1, CCDC28A, SLC25A12, PCCB, PTGES3, FAM8A1, ACAD8, C11orf71, METTL9, MOSPD1, MTDH, NFU1, DDX50, ABCC4, PRIM1, PRKACB, ORMDL2, MAPK9, SNAP25, ADCYAP1, RSL24D1, XK, USO1, KBTBD4, PGRMC1, MTFR1, LSM7, LAMTOR5, GLCE, ABCD3, ARL8B, GARRE1, C17orf75, TRIAP1, EEF1G, KHDC4, SCFD1, EBNA1BP2, EIF2B1, NDEL1, BCL2L2, PALM2AKAP2, C8orf33, EPM2AIP1, TXLNA, BBIP1, GTF2H1, MRPS30, CSNK1G3, EOLA1, VBP1, APOH, POLR2B, DDX1, DSE, PALB2, PREPL, TSPAN12, LRIF1, IFRD1, ALG6, MTMR6, APPL1, UBQLN2, ACSL1, CDKN1B, VPS4B, LSM14A, AOPEP, SERBP1, TMEM135, DARS1, COG5, ORC2, GPX3, NIPSNAP2, TMEM50B, CYFIP1, TM9SF2, RRAGA, PEF1, SCAMP1, HEBP1, ELAVL1, SH3GLB1, SWAP70, WNT5A, TFB2M, LARP4, IARS2, ANP32A, FEM1B, GGNBP2, PCSK1N, COPS4, TGFBR3, PSAP, AP3S1, SLC38A2, NEUROD1, MKRN1, RPS2, METAP2, MRPS2, RCN2, CRLF3, RDX, COX7A2, BTG3, RGS4, DEK, CAAP1, TNS3, LAMTOR3, TMEM14B, RIOX2, SPRY2, OPA1, CFAP298, NARS1, ENPP2, GOT2, TMX1, RBM3, GSPT1, CHIC2, GALNT1, AREL1, UBE2K, TMED7, CERK, RARS1, DERL1, CD2AP, MTUS2, RWDD2A, TARS1, YTHDF3, UGP2, SCAF8, SETD3, CRK, ATP2A2, SMPDL3A, RSL1D1, SEC61A1, PTS, ATP6V1E1, ZDHHC6, ALDH1A1, GTF3C3, LEPROTL1, ZNF83, RAB5A, GDI2, ECI2, CUL4B, ME1, PSENEN, NEFM, KIN, CAPN7, EIF2S1, ACAT1, CITED2, NUCB2, WASHC5, PCF11, DUSP12, CDC37L1, BAG2, FPGT, MAP1LC3B, GSTO1, MARK1, RBM39, ATP6V1G1, GEM, RGS17, KIFAP3, STMN2, PKD2, MPHOSPH8, CBX1, PJA2, ARF1, EOLA2, RNF7, ZNF226, TSLIG3A, MMD, MFN1, NUDT9, PRORP, AZIN1, PSMB3, APOO, FDX1, TMEM168, INA, TXNL1, MAN2A1, UBE2D2, RGS7, CTR9, DMXL1, NDUFAB1, COPB1, WDR47, ACTR10, GRIA2, HEXB, RINT1, NMNAT2, AMD1, SNRNP25, SEC11A, TAF7, TMEM126B, ZC3H14, QPCT, MRPL35, KIFBP, ETNK1, ISCA1, SRP54, PCNA, TOR1AIP1, CPNE3, PSMD14, ARPC3, BMI1, SYBU, CREG1, PRP4K, POLR1D, PDCD10, RPL36AL, PPT1, ABCF1, CST3, ANKRD46, PPM1A, PPM1B, DDX41, FDPS, CCT4, PPP2R5C, RBBP8, NDUFA1, RCAN2, TARDBP, ATRN, CAPRIN1, DCTD, MINPP1, IPO5, PPP3CA, ATP6V0B, CALCOCO2, DYNC1LI1, MAPRE1, RRAS2, ARL6IP1, PSMC3, VLDLR, ZDHHC4, ARG2, CSTF3, EDEM1, AGPAT5, CSNK2B, C14orf132, EMC2, AP2M1, PGCKA1, PNMA8A, SSX2IP, REV1, FAM3C, PMPCA, PSMG1, UCHL1, EIF1B, DNAJA2, VTI1B, TRAPPC8, WDR37, SMAP1, RHOQ, SAE1, EIF4A3, GET1, INPP1, ATP6AP2, ARMCX2, PELI2, TMEM33, HSP90AB1, TTC17, DNM1L, DDX47, NBEA, ITGAE, ATP5F1A, VDAC1, SRP9, PCSK1, SNRNP27, PEX11B, C1GALT1C1, NDUFB4, OXSR1, EMC7, NIT2, ANKRA2, PPP4R1, RIOK2, MAGEH1, ALCAM, ANAPC13, EPS15, GFPT1, RRN3, TMEM87A, NSA2, PDZRN3, GPHRA, TSPAN7, STRAP, HIPK1, SLC39A6, MTX2, ARL1, YTHDC2, PPP1CC, LSG1, UBE2E3, RPS6KA3, TUBG1, KLHL7, ELP1, PCNP, GPRASP1, TIGAR, PEX2, TTR, TM9SF1, ATP5F1C, AARS1, DUSP11, TOGARAM1, PNMA1, FAM168B, TSNAX, EIF5, MMADHC, GNPAT, ARPC5, MAT2B, DHCR7, SMARCA5, ARHGAP29, POLD3, ALAS1, PSMC4, ELOC, SCG2, CD302, HERC1, WWP1, SAMM50, ATP6V1H, CNOT7, ITPRID2, EIF4A2, UTP6, UBE2E1, CCDC91, COMMD3, SLC38A1, SGCE, BBS4, OSBPL11, PLPBP, RBX1, DAP, FBXO28, MFSD1, SRSF9, SNX3, ANKMY2, IARS1, HMGB2, RPL29, POT1, TEFM, CLIP1, USP8, VIM, C1D, GC, SLC25A6, PHB2, SEH1L, DCTN3, AP1AR, DPY19L4, ATP5PF, PAQR3, ERO1A, TRIM13, NDUFS1, SNRPD3, RPL4, LDOC1, ZNF207, HAT1, CREB3L2, FABP5, BCOR, GOLPH3, RABAC1, PCMT1, TRAK2, CDC123, CKS1B, WDR44, MYO5C, MTPAP, CTSC, TTC27, AHCY, SHOC2, IL13RA1, PFKM, MSH2, TASOR2, TSN, RRAGD, DPY30, PCMTD2, TSC22D1, PPP2R2A, NRAS, MRPL18, NBEAL1, PPP2CB, CHUK, ACYP2, ITM2B, TMX2, FNTA, REEP5, ABITRAM, NIF3L1, LRRC8B, PLAGL1, HNRNPDL, USP9X, RNF111, FAIM, TKT, LIN7C, SLC30A1, ZCCHC8, SLBP, NBPF1, SREK1, EID1, RFC5, TRMT1L, RAB11FIP2, IMP4, DNAJC10, KIF5C, HAUS3, RANBP6, ANAPC5, RFC4, NDUFAF1, MRPL49, SERINC1, APMAP, SST, MEAF6, PEX3, REPIN1, ADSS2, VPS54, OAZ1, MATR3, GPX7, RAB2A, CHMP2B, DERA, TENT4A, VRK1, TCEAL4, ITGAV, DYNC1I1, ALG9, GCC2, GTF2B, PPY, MAK16, RAB9A, NQO2, AIFM1, DPP6, METTL5, DCPH1, SLC25A11, LAMP2, POP5, QDPR, YY1AP1, EIF3I, NAMPT, RTN1, RRP15, SCG5, COPS6, RAB21, RAP1B, GNG12, PLEKHA1, IFT52, CLGN, CGRRF1, HSPD1, CCT3, SLC9A6, BEX4, MXRA7, SNU13, MIS12, KCTD12, MTMR2, CUL3, RAD17, TRA2B, RAP2C, TEX30, ATP5F1B, C7, SMAD1, ARHGEF9, MEST, MGAT4B, SHQ1, C6orf120, ANKRD27, SCG3, SLC35A5, TOX3, UBL3, NPM1, PTEN, PTBP2, HLF, DNAJC6, LARP1, CAT, ABCB4, ATP5PB, DYNC1I2, CCT5, NOAZFP, KLHDC2, STAG2, YWHAQ, ASXL2, PNMA2, ATP6AP1, MTHFD2, MOB4, MFAP1, NDN, EIF5A, PEMT, MPC2, NFIL3, SNX2, TPD52L2, CDC40, CRNKL1, TMEM258, STAG1, SNRPE, LOC100996696, GPD1L, TCEAL2, HACD2, SRPRB, PGK1, ZWINT, USP16, ATP6V1B2, TUBB, DAP3, SH3BGRL, SNAP91, PFDN2, SQOR, FUCA1, HS2ST1, INSM1, CHGB, SAV1, GAD2, EEF2, XBP1, LPXN, UBA3, KCNK1, CNIH1, COPS5, GLRX5, NDUFS3, LRRC59, SHTN1, PAPSS1, EIF4E, MYO1D, NDUFV2, BMPR1A, ZBED5, ISCU, GLUD1, TAF2, PNN, SDHC, SLC25A46, IDH3B, TAF9, RADX, SCGB2A1, CFAP20, KLF11, UNC119B, IMPA2, MTHFD2L, LOC728392, LIPA, TRIP4, GDE1, S100PBP, ZMPSTE24, FTL, KIF1B, ATMIN, HMG20A, SEC62, DHX15, ETAA1, STN1, TMED3, PPIP5K2, ADK, MTCH2, NDUFA10, PITPNA, LYSET, PRPF8, VAMP7, ADO, GMPR2, KL, NOL11, RCOR1, HMGN4, SNX4, FBXL5, GCLM, DNAJB14, GSTM3, NDUFA5, JMJD1C, SLC35G2, ATG3, PSMD1, LCMT1, ARHGAP5, BRD3OS, DPYSL2, RNF38, INSIG2, ACP1, ADNP, QTRT2, PSMA1, PSMD12, DENND5A, TRIP12, EIF3E, MAP2K4, BEX3, C5orf22, CASP3, FZD5, TIPIN, ARMCX1, PPP1R7, GOLPH3L, UQCRH, PSMC2, USP14, IMP3, FMR1, PWP1, PEPD, UFL1, NUP85, PRCP, PRSS23, CHCHD3, BTF3, CDK4, CNBP, CKLF, RNF34, GALNT12, TBL1XR1, INTS12, ATF1, EIF3H, TOPBP1, HSPA14, ERBIN, RCBTB1, SMAD2, ZFC3H1, CSNK1A1, SDC2, CPE, PSMD7, SEC63, NOL7, BTBD3, MRPL15, NEU1, MKKS, ZNF302, LYPLA1, HSD17B11, AIMP1, CCNH, PAXBP1, HSPA5, FNDC3B, LTN1, SIM1, SYPL1, MIA3, DERL2, SLC4A1AP, LMBRD1, CCDC90B, PLCB4, UBE2Q1, LAPTM4A, ST18, TBPL1, SKIC3, RTN3, GLOD4, RBP4, COX6C, SH3GL2, INPP5F, BCAP29, DDX46, FZD6, POP7, PTCD3, RASA1, CCNG1, CERS6, RPS15A, APOBEC2, FGL1, AACS, FBXL14, MAP4K3, WNT4, PARP2, TSPYL4, IAPP, GCA, SOCS2, SLC18A2, NTAQ1, PREB, CMPK1, CMAS, MCCC1, NUP37, NDFIP1, HNRNPAB, CYCS, NDUFS4, NECTIN3, CIAPIN1, AUH, PARL, ELAPOR1, YBX1, TEX2, PIK3C2A, PUS3, CLP1, RNH1, SNRPD1, SUCLG1, CAPZA2, XRCC5, CDC37, CXADR, NAA50, RANBP2, MRPL39, RPS5, MAP1B, TM9SF3, MRTFB, CHGA, RPS6KC1, LSM1, NEMF, SLC7A11, ZCCHC10, LMO2, CALM2, PRPS2, EIF3A, ZNF365, ADIPOR2, PSMD10, RNMT, ANAPC10, PIK3CA, SNX7, NUP153, DCAF6, DHRS7, CHORDC1, PMF1, TOM1L1, NELFCD, BAG5, PGD, THAP12, PGRMC2, ZNF706, RAB5IF, BPNT2, ACTL6A, RMDN1, PIGP, TSEN34, BPGM, NT5C2, ABHD3, TMED10, RAB1A, JOSD1, FEM1C, YIF1A, ISL1, RAB11A, DMAC2L, PCK2, SCML1, JAK1, CTCF, TRAPPC3, ACOT13, PUM2, ERH, HSPA2, PPWD1, MRPL9, RSRC2, ZC3H7A, NEK4, PDHX, ANXA7, RPL15, RPL11, UFC1, UPF3A, YTHDF2, RPS3A, AKTIP, ARMCX3, DR1, TMEM208, TOB1, CCT6B, SCRN1, NRCAM, IFNGR1, COPB2, SMN1, OARD1, CETN3, DCTN6, PLS1, SEC61G, CLDND1, UFSP2, MRPS10, RAD21, ATP2B1, KLHL41, RHOT1, ASNSD1, DHRS2, ANP32E, TCEA1, RCHY1, PBX3, AMZ2, MDN1, KAT2B, AKAP11, TRIM37, ENPP4, PTER, CHMP2A, SGMS1, WDR26, VPS26A, KPNA2, PPA2, CEP76, CYB5R1, FNBP1L, BZW1, KIF2A, SERINC3, SAYSD1, TMEM50A, CTSL, SPCS2, DDHD2, GCSH, UCHL3, TSG101, RAB22A, DLK1, PMS1, EIF3D, GNAI3, NDUFB6, HMGCR, H2AZ2, CREBL2, BZW2, MEIS1, GLB1, SSR1, TMOD1, DKC1, PSMA5, DDX5, ABI1, ATRAID, SLC25A17, PRDX3, RPIA, PCTP, MRPL22, FBL, CCT7, LAPTM4B, NAP1L2, SLIRP, EOGT, SUMO1, IK, NUDT15, PSMA2, RAN, ARMCX5, OSTM1, PDHB, C18orf32, PI4KA, RPA2, ATP6V1A, NDUFA8, IMMT, SCGN, ARHGAP12, GALC, TRIM44, GSAP, RNF13, RHOA, UBA5, PLK2, METAP1, TASP1, TUSC3, MRPL17, MTRR, HDAC2, G3BP2, SNRPB, SACM1L, PIGG, NUDT4B, MFF, EXOSC8, GPI, NME1, NAXD, CDS2, YRDC, SSR3, OBI1, GNG10, PPIA, ZNF529, IFT57, UBE2N, POGK, GOT1, FBXO3, ARFGAP3, TXNDC15, ALKBH1, NAE1, RPS12, BMP5, MRPS33, PTGS2, RPS7, BNIP3, HERPUD1, RNF138, ZNF106, MLH1, PNRC2, MSMO1, ATP5MC3, RAB29, CEP192, ICE1, ELP4, IDS, FUBP3, MRPS35, MPHOSPH6, SCAMP3, NPTN, ENOPH1, OSBPL8, NUP155, INS, FBXO9, HNRNPA0, MAFB, DUSP14, CDC23, EIF4H, NUP107, PRKRA, OAT, MRPS22, NRBF2, ILF2, PDIA3, SSBP1, PPP2R3C, NUCLEOLIN, PRKAR1A, SLC25A5, TMEM123, TSPYL1, THUMPD1, TAF1D, IBTK, FAM13B, RNF128, TRIM9, IL13RA2, POP4, TRMT112, PDGFRL, SERPINI1, CDC50B, COX11, NBPF11, SNRPG, DNAJC12, CAND1, EPB41L3, NACA, MAPK6, MAPKAPK5, HSP90B1, ZMYM6, ACOT1, GET3, ZBTB11, TMEM131, ZNF146, NR3C1, SNAI2, ACVR1, ALG5, PPP4R3B, TSPYL5, USP3, UBE2A, MOAP1, DBF4, PSMB5, UQCRFS1, PIKFYVE, COPS2, EIF1AX, PEX7, PSMF1, RPL13A, RABGGTB, SMNDC1, UXT, SOCS5, CD164, RHOBTB3, CRYZL1, UBA2, PSMA3, RNF113A, PRPSAP1, INSIG1, UNC50, NME7, MYG1, CHN1, ABAT, NUP93, COQ10B, SMC3, ATG5, PDS5A, RFC3, PAPSS2, FTH1, WDR7, SEC13, CHPT1, PTDSS1, HSD17B12, HLTF, ALDH9A1, KDELR2, SGK1, UBE2D3, RXYLT1, ITGB3BP, NPC2, TMEM106B, RPL8, KCTD3, COPZ1, NKX2-2, GTPBP4, LXN, BET1, PLEKHB2, SAR1B, POLE3, ST13, U2SURP, ZMYND11, GIN1, ECHDC3, MTO1, CNPY2, RPL6, SLK, TTC19, COMMD8, MLLT11, USP25, FAP, SARAF, NCK1, RNF6, BTAF1, ARCN1, HARS1, TRPC1, STARD13, ROCK1, CANX, SUCLA2, RTRAF, MPC1, PRUNE2, SP3, SLC25A3, PSMC6, ZNHIT6, DHX29, SRI, JTB, TULP4, RNF115, ENSA, HSPE1, SSR2, ACP3, ASNS, TCERG1, NECAP1, APIP, H2AZ1, MED17, SDF2L1, EAPP, PCSK2, NOC3L, GLRX3, VAMP3, ATP5MG, CSDE1, ODR4, TIMM23, PRMT5, MEX3C, STX4, POLR2K, GRPEL1, UBR7, GCFC2, MANF, SUPT16H, MEIS2, CLASP2, AK6, GTF2A2, SC5D, PPIB, AKR1B1, GTF3C2, ATP10D, SPTLC1, TBCC, EMC8, SDF4, CEP15, IDH3A, ANKRD49, SLC17A6, PANK4, ASPH, RTCA, AHSA1, GGCT, MRS2, ID4, PIP4K2C, PCDHA1, DDX21, HIRA, GNAI1, PRMT1, CDK7, HADH, PITRM1, NHP2, GPM6A, BAZ2B, SYNCRIP, EIF3J, GNL3, HPRT1, DDOST, RPF1, PPP1R8, LIPT1, SNRPN, SRSF3, CDC7, ETFA, SLC35B1, PDCD6IP, RASSF1, MORF4L2, RPS18, HAX1, COQ2, ARMC1, WIPI1, GUCY1B1, ODC1, DNAJC24, TMED5, CLNS1A, HSD17B4, TRMT11, INTS8, TTC13, CHCHD2, PAXIP1, PSMG2, KCTD9, MAGI2, DNAJC9, CBFB, SLC20A1, RBM12, TMEM14A, MYO1B, SERP1, HMGN1, PTPRN2, RAB4A, APLP2, MAPK1IP1L, UBE4A, LZTFL1, EIF4ENIF1, NDUFB5, RWDD3, CDC50A, NAA35, MAMLD1, GRSF1, FASTKD3, YWHAH, PARP4, PFN2, PRDX4, CTPS1, UBE3C, DLD, CIAO2B, RB1CC1, SCPEP1, KATNB1, MAGOH, ETFDH, MRPS27, PTPN3, SRP19, TOMM20, KCNJ6, GPR137B, DRG1, TASOR, STXBP1, MCUR1, SEC24B, CIRBP, PPCS, MIF, KLC1, EFR3A, NHLRC2, SNF8, GNE, TRMT5, TERF2IP, ZNHIT3, PPP2CA, DLAT, ANKRD34C, UQCRC2, SIRT1, TMEM230, GBE1, BCAS2, CRY1, CETN2, CERS2, HSPE1-MOB4, ARPC1A, ZFAND6, TMEM59, CLCN3, RNF103, UBE2J1, PYROXD1, PSMB4, ARF4, MORF4L1, HINT1, EIF2B2, EEF1E1, CD200, PJA1, MRPS28, NEK7, MGAT2, GNAS, MMUT, MAGED1, NMRK1, PTP4A1, TMEM248, MICA, DGUOK, KCTD5, MCFD2, PANK3, PKIG, SEC22B, MAGEL2, ACLY, ATR, SOAT1, PAAF1, DNMT1, LDLRAP1, LIMCH1, FAM47E, SUCLG2, TTC33, KDM3A, CASD1, FBXW2, ERO1B, CD14, MSL1, SDHB, UTP14C, NUDT3, TMBIM6, NFE2L2, PPP1CB, OXA1L, SNX24, C11orf58, STAM, SEPHS1, TSPAN3, BLMH, CLK1, BUD23, CHMP3, BTBD1, CHP1, UBE2M, TMEM267, PLPP1, YIPF6, SMC6, RPA1, HMGN3, CUTC, UAP1, PGM3, CENPC, BRD7, MCM2, GPATCH2, ZFYVE16, MTERF3, LGR4, BLTP3B, SRP72, PDSS1, AASDHPPT, PON2, SUCO, HNRNPD, PRKD3, CEP63, EED, COX5A
